Gene lists read by software from the paper's tables and supplementary files (Rummagene). Names were converted to human gene symbols, whatever the organism studied; row order is not kept.

Genes (19): CARD9 CARMIL2 CD3E CD70 CD247 C4A ADA2 C1S CARD14 C4B CASP10 ARPC1B BACH2 CD3D AP1S3 ADAR CD27 C1QA CARD11
Column: mmc1.docx-0-ACP5

Genes (19): FAS CIB1 DNASE1 DEF6 RIGI ERBIN FBN1 ERAP1 CTPS1 FASLG CORO1A FADD FAAP24 DNASE1L3 FERMT1 COPA CTLA4 DCLRE1C CXCR4
Column: mmc1.docx-0-CD93

Genes (19): IL23R IL18BP IL21 IKBKB IL22RA1 IL12RB1 IFNGR1 IL21R IKZF1 IL10 IL2RA IL1RN IL12B IL24 IL12RB2 IFNGR2 IL10RB IL10RA IFIH1
Column: mmc1.docx-0-GATA2

Genes (19): LPIN2 JAK2 ISG15 LIG1 IRF8 ITK LCK IRF1 LIG4 ITCH LACC1 IL36RN KRAS LRBA IL6ST IRAK4 JAK3 IL6R JAK1
Column: mmc1.docx-0-IL2RB

Genes (19): NOD2 NHEJ1 NEIL3 MCM4 NFAT5 MEFV NRAS NFKB2 MSN MVK NFKB1 OTULIN NLRP1 NLRC4 NLRP12 MYD88 NLRP3 MAP3K14 NFKBIA
Column: mmc1.docx-0-MAGT1

Genes (19): PIK3R1 PTEN RHOH RAG2 RNASEH2C PSTPIP1 PRKCD RASGRP1 RBCK1 RNASEH2B PIK3CG POLA1 RAG1 PRF1 RNASEH2A PLCG2 RIPK1 RELB PIK3CD
Column: mmc1.docx-0-PEPD

Genes (19): TIRAP SLC29A3 TFRC RORC SPPL2A RUNX3 STXBP2 STAT1 TGFBR2 SH2D1A STK4 STAT3 SAMHD1 TMC8 TMC6 TGFBR1 STX11 SPINK5 STAT2
Column: mmc1.docx-0-RNF31

Genes (11): TNFRSF9 TPP2 XIAP WIPF1 TNFRSF1A UNC13D ZAP70 TRAP1 TREX1 TNFAIP3 USP18
Column: mmc1.docx-0-TMEM173

Genes (40): C1S AP1S3 C1QA CASP8 AICDA ADA BTK ALPI CARMIL2 CASP10 AP3B1 ADA2 ATAD3A CD28 CD40LG CD247 CD3E CD19 CARD14 TNFRSF9 C2orf69 CD40 ADAR CD3D BCL11B CD70 ARPC1B ARHGEF1 ATM CARD9 CARD11 AIRE ADAM17 BLNK ACP5 BACH2 ATG4A CD27 CD4 ATP6AP1
Column: mmc1.docx-1-ACD

Genes (42): DIAPH1 DCLRE1C CORO1A DEF6 CRACR2A EPG5 ERBIN CIB1 CHUK CTC1 DNASE1 CDC42 COPG1 DCLRE1B FADD CD81 CYBB FAAP24 DNASE1L3 CTNNBL1 CTLA4 RIGI FAT4 CYBC1 CR2 ERAP1 DBR1 CD93 COPA CTPS1 CD79B DOCK2 CYBA DOCK8 DNASE2 CXCR2 CXCR4 DKC1 ELF4 FAS FASLG CEBPE
Column: mmc1.docx-1-CD79A

Genes (41): IL2RB FCHO1 IL17F KCNA5 IL23R IL1RN GATA2 FNIP1 IL21R IL17RA GIMAP6 ICOS IKZF3 IL17A IL12RB1 IL10RB IL21 HAVCR2 IL2RG IFNAR1 IL12B IFNAR2 IL10 IGLL1 FOXN1 FOXP3 GINS1 IL22RA1 IKZF2 IKBKB IL24 IFNGR2 IL17RC IFIH1 IL2RA IL12RB2 IKZF1 IL18BP IFNGR1 IL10RA FERMT1
Column: mmc1.docx-1-FCGR3A

Genes (42): IRF4 MAN2B2 MCM4 KRAS IRF9 IRAK4 ITPKB ISG15 ITGB2 ITCH INO80 LPIN2 LCK IL7R IL7 MAPK8 MAP1LC3B2 JAK2 LYST JAK3 IL6ST IRF7 KDM6A LRBA MCM10 IRF3 IL6R KMT2D IRF1 LIG4 MALT1 MAGT1 ITK IRAK1 LACC1 IRF8 IRF2BP2 LIG1 JAK1 KMT2A MAP3K14 LCP2
Column: mmc1.docx-1-IL36RN

Genes (42): NCF4 PIK3CD OAS1 NSMCE3 NFKB1 NLRP3 PARN MS4A1 MVK NFE2L2 NEIL3 NOD2 OTULIN NFKB2 NLRP12 NHP2 PDCD1 PIK3CG NLRC4 PI4KA NOP10 NBN NHEJ1 PEPD NCF2 NFAT5 PIK3R1 PNP PLCG2 PAX1 MSH6 NRAS NLRP1 NCF1 NCKAP1L NME1 NFKBIA ORAI1 MYD88 MSN PGM1 NOS2
Column: mmc1.docx-1-MEFV

Genes (41): RGS10 POLD1 RTEL1 POLR3C RIPK1 RASGRP1 RAB27A SASH3 PSTPIP1 PRKCD RELA RORC RHOG PSMB9 PRKDC REL POMP RFXANK RNF31 RAC2 RBCK1 RHOH RNASEH2C POLR3A POLR3F RAG1 PSMB8 RELB SEC61A1 RPA1 PRF1 SAMHD1 POU2AF1 RNASEH2B SAMD9 PSMG2 RNASEH2A PTPN2 RAG2 RUNX3 PTEN
Column: mmc1.docx-1-POLA1

Genes (40): SLC7A7 TBX21 TFRC STX11 TMC8 STAT1 STIM1 STAT2 TBK1 SLC39A7 SKIC2 TET2 TIRAP TLR3 TINF2 STK4 SLC29A3 SPI1 SPINK5 SMARCAL1 STING1 SYK TCF3 TICAM1 SOCS1 TERT STXBP2 SP110 STAT5B TMC6 TGFBR1 TNFAIP3 SPPL2A TGFB1 TLR7 TLR8 TNFRSF13B TGFBR2 STAT3 SH3KBP1
Column: mmc1.docx-1-SH2D1A

Genes (28): TRAP1 XIAP TPP2 USP18 WAS TNFRSF9 TNFSF13 TRNT1 WRAP53 TREX1 SKIC3 TNFSF12 UNC93B1 TNFRSF1A WDR1 ZNF341 ZAP70 TOP2B TOM1 TRAF3 TRIM22 UBA1 WIPF1 TTC7A UNC13D UNG TYK2 TRAF3IP2
Column: mmc1.docx-1-TNFRSF13C

Paper: PMC11891720
